Gene lists read by software from the paper's tables and supplementary files (Rummagene). Names were converted to human gene symbols, whatever the organism studied; row order is not kept.

Genes (14): CD36 CPEB1 FABP3 GAPDH GDF9 GJA1 GJA4 GREM1 HAS2 PGK1 PNPLA2 PTX3 SLC2A1 SLC2A3
Column: animals-12-00424.nxml--Gene_Name
Caption: method using GAPDH as the reference gene [6,18,20]. The primer sequences are listed in **Table 1**  Primer sequencesGAPDHGREM1HAS2PTX3GDF9CX43CX37GLUT1GLUT3PGK1CPT1FABP3PPARγCPEB1SLC2A1CD36ATGL

Paper: PMC8868460
